Paper: PMC6346558
Source: Rummagene, which extracts columns of genes from supplementary tables. Genes are given as human symbols even where the study used another organism, and not in the table's order.

Column: 12951_2018_439_MOESM2_ESM.xlsx-CS-NC_vs_Untreated-ensembl_gene_id
Caption: The phagocytosis of particles by \documentclass[1**2**]  Additional file 2: Table S1. Differentially-expressed genes by M\documentclass[12pt]{minimal} \usepackage{amsmath} \usepackage{wasysym} \usepackage{amsfonts} \usepackage{amssymb} \usepackage{amsbsy} \usepackage{mathrsfs} \usepackage{upgreek} \setlength{\oddsidemargin}{-69pt} \begin{document}$$\upphi$$\end{document}ϕs upon chitosan NC treatment. FDR < 0.05
Genes (211): ABCC5, ACO1, ADGRG2, AHR, AKR1B1, ALAS1, ANKRD1, ANKRD36, ANXA3, AOAH, APOL3, APOO, ATG16L2, B4GALT1, BID, BIRC3, BTG1, CCDC14, CCL13, CCL15, CCL2, CCL20, CCL23, CCL3L3, CCL4, CCL4L2, CCL5, CCL7, CCNL2, CCR7, CD163, CD274, CD40, CD44, CD80, CD93, CDK5RAP3, CLEC4E, COL11A2, COXFA4L3, CPT1A, CRIM1, CRISPLD2, CRLF2, CSF2RA, CSF3, CXCL10, CXCL3, CXCL8, CYP27B1, DDX39B, DIRAS2, DNAJC3, DNHD1, DOCK3, DPYSL2, EAF2, EBI3, EDDM13, EHF, ENC1, EPOP, EPSTI1, EREG, ERV3-1, ETV3, F13A1, FCN1, FERMT2, FPR3, FSTL1, G0S2, GAL3ST4, GBP4, GK, GLI4, GP1BA, HIP1, HIVEP2, HNRNPH1, HPSE, HS3ST3B1, HSD11B1, ICAM1, IDO1, IFI6, IL12B, IL13RA1, IL1A, IL32, IL3RA, IL6, IL7R, INHBA, IRAK2, IRF4, IRF8, ITGB8, JAG1, JCAD, KCP, KDM5D, KLHL3, KRT4, KYNU, LAD1, LAMP3, LCNL1, LENG8, LITAF, LOC122526780, LRRC32, LTBP2, LY6G5B, LY75, LYRM4, MARCKS, MCOLN2, MEF2C, MERTK, MMP1, MMP12, MMP14, MS4A6A, MSANTD3, MX1, MYO1G, MYO7A, MZF1, N4BP2L1, NABP1, NEB, NFE2L2, NFKB1, NFKBIA, NIPAL4, NLRP3, NQO1, NR4A3, NRBP2, NREP, NXF1, OAS2, OLFML2B, OTUD1, PDE4B, PLCB4, PLIN2, PRKAR2B, PROC, PRUNE2, PSTPIP2, RCAN1, RFTN1, RNASE1, RNF144B, RRN3, RSAD2, RTN1, S100A12, S1PR3, SARS2, SCIMP, SEMA3A, SHROOM3, SIPA1L2, SLAMF1, SLC1A2, SLC25A20, SLC2A6, SLC41A2, SLC46A1, SLC7A11, SLC9A9, SLCO3A1, SNX10, SOCS3, SPMIP1, SRSF5, STAB1, STAMBPL1, STK17A, STOM, STX11, SUGP2, SYNPO, TFRC, TGFBI, TIFAB, TM4SF19, TMEM37, TNF, TNFAIP3, TNFRSF9, TNFSF13B, TNFSF15, TNIP3, TRAF1, TTC14, TTLL3, TXN, TXNRD1, UNC13A, VMA22, VOPP1, VSIG4, WDR27, WNT5A, WTAP, ZMYM3, ZNF692

Column: 12951_2018_439_MOESM2_ESM.xlsx-CS-NC_vs_Untreated-hgnc_symbol
Genes (210): ABCC5, ACO1, ADGRG2, AHR, AKR1B1, ALAS1, ANKRD1, ANKRD36, ANXA3, AOAH, APOL3, APOO, ATG16L2, B4GALT1, BID, BIRC3, BTG1, CCDC14, CCL13, CCL15, CCL2, CCL20, CCL23, CCL3L3, CCL4, CCL4L2, CCL5, CCL7, CCNL2, CCR7, CD163, CD274, CD40, CD44, CD80, CD93, CDK5RAP3, CHN2, CLEC4E, COL11A2, COXFA4L3, CPT1A, CRIM1, CRISPLD2, CRLF2, CSF2RA, CSF3, CXCL10, CXCL3, CXCL8, CYP27B1, DDX39B, DIRAS2, DNAJC3, DNHD1, DOCK3, DPYSL2, EAF2, EBI3, EHF, ENC1, EPOP, EPSTI1, EREG, ERV3-1, ETV3, F13A1, FCN1, FERMT2, FPR3, FSTL1, G0S2, GAL3ST4, GBP4, GK, GLI4, GP1BA, HIP1, HIVEP2, HNRNPH1, HPSE, HS3ST3B1, HSD11B1, ICAM1, IDO1, IFI6, IL12B, IL13RA1, IL1A, IL32, IL3RA, IL6, IL7R, INHBA, IRAK2, IRF4, IRF8, ITGB8, JAG1, JCAD, KCP, KDM5D, KLHL3, KRT4, KYNU, LAD1, LAMP3, LCNL1, LENG8, LITAF, LRRC32, LTBP2, LY6G5B, LY75, LYRM4, MARCKS, MCOLN2, MEF2C, MERTK, MMP1, MMP12, MMP14, MS4A6A, MSANTD3, MX1, MYO1G, MYO7A, MZF1, N4BP2L1, NABP1, NEB, NFE2L2, NFKB1, NFKBIA, NIPAL4, NLRP3, NQO1, NR4A3, NRBP2, NREP, NXF1, OAS2, OLFML2B, OTUD1, PDE4B, PLCB4, PLIN2, PRKAR2B, PROC, PRUNE2, PSTPIP2, RCAN1, RFTN1, RNASE1, RNF144B, RRN3, RSAD2, RTN1, S100A12, S1PR3, SARS2, SCIMP, SEMA3A, SHROOM3, SIPA1L2, SLAMF1, SLC1A2, SLC25A20, SLC2A6, SLC41A2, SLC46A1, SLC7A11, SLC9A9, SLCO3A1, SNX10, SOCS3, SOD2, SRSF5, STAB1, STAMBPL1, STK17A, STOM, STX11, SUGP2, SYNPO, TFRC, TGFBI, TIFAB, TM4SF19, TMEM37, TNF, TNFAIP3, TNFRSF9, TNFSF13B, TNFSF15, TNIP3, TRAF1, TTC14, TTLL3, TXN, TXNRD1, UNC13A, VMA22, VOPP1, VSIG4, WDR27, WNT5A, WTAP, ZMYM3, ZNF692

Column: 12951_2018_439_MOESM11_ESM.xlsx-CS-NC_vs_Untreated-CS-NC_vs_Untreated
Caption: only 120 were differentially expressed in CS-NCs treated cells (Fig. 6b and Additional file **11**)  Additional file 11: Table S7. Genes differentially expressed by M. tuberculosis infected M\documentclass[12pt]{minimal} \usepackage{amsmath} \usepackage{wasysym} \usepackage{amsfonts} \usepackage{amssymb} \usepackage{amsbsy} \usepackage{mathrsfs} \usepackage{upgreek} \setlength{\oddsidemargin}{-69pt} \begin{document}$$\upphi$$\end{document}ϕs upon treatment with NCs. First table: genes modulated by CS-NCs. Second table: genes modulated by CS-NCs-tri. FDR < 0.05
Genes (94): AK1, ANKRD1, ANKRD33B, ANKRD36, ANKRD36B, ANKRD36C, ANXA6, ARRDC3, BIRC3, BTG1, C2orf92, C5orf58, CCDC144A, CCDC200, CCL13, CCL2, CCL20, CCL7, CCR7, CD163, CD300E, CD93, CPT1A, CRLF2, CSF2RA, CSF3, CXCL6, CXCR4, DNA2, DNHD1, DOCK3, DUSP1, EPSTI1, ERV3-1, ETV3, F11R, FSTL1, G0S2, GAL3ST4, GOLGA8A, GPR183, HDGFL3, HNRNPH1, IDO1, IFI6, IGFBP4, IGSF3, IL12B, IL23A, IL6, IL7R, IRF4, JPT1, LAD1, LAMP3, LTBP2, MX1, MYO15B, MYO1G, MYO7A, NABP1, NR4A3, NUB1, OAS1, OAS2, OLFML2B, PDK4, PECR, PLIN2, POLN, PPBP, PPP1R16B, RAB30, RCAN1, S100A8, S100B, SCN7A, SLC39A14, SNED1, SPMIP1, STAB1, SUGP2, TGFA, THBS1, TM4SF19, TNF, TNFRSF9, TNFSF15, TOMM34, TTC39A, TTLL3, TXNIP, VSIG4, ZNF711

Column: 12951_2018_439_MOESM11_ESM.xlsx-CS-NC_vs_Untreated-Unnamed_7
Genes (93): AK1, ANKRD1, ANKRD33B, ANKRD36, ANKRD36B, ANKRD36C, ANXA6, ARRDC3, BIRC3, BTG1, C2orf92, C5orf58, CCDC144A, CCDC200, CCL13, CCL2, CCL20, CCL7, CCR7, CD163, CD300E, CD93, CPT1A, CRLF2, CSF2RA, CSF3, CXCL6, CXCR4, DNA2, DNHD1, DOCK3, DUSP1, EPSTI1, ERV3-1, ETV3, F11R, FSTL1, G0S2, GAL3ST4, GOLGA8A, GPR183, HNRNPH1, IDO1, IFI6, IGFBP4, IGSF3, IL12B, IL23A, IL6, IL7R, IRF4, JPT1, LAD1, LAMP3, LTBP2, MX1, MYO15B, MYO1G, MYO7A, NABP1, NR4A3, NUB1, OAS1, OAS2, OLFML2B, PDK4, PECR, PLIN2, POLN, PPBP, PPP1R16B, RAB30, RCAN1, S100A8, S100B, SCN7A, SLC39A14, SNED1, STAB1, SUGP2, TGFA, THBS1, TM4SF19, TNF, TNFRSF9, TNFSF15, TOMM34, TTC39A, TTLL3, TXNIP, VSIG4, ZNF117, ZNF711

Column: 12951_2018_439_MOESM11_ESM.xlsx-CS-NC-tri_vs_Untreated-CS-NC-tri_vs_Untreated
Genes (850): AAAS, ABCA7, ABCB8, ABCB9, ABCC5, ABHD17A, ABHD8, ACAA2, ACAP3, ACOX1, ADA, ADAMTS14, ADAMTSL4, ADCK5, ADCY7, ADGRL1, ADIPOR1, ADRA2B, ADTRP, AFAP1L1, AGRN, AIMP1, AJM1, AK1, AK4, AKAP17A, ALDH6A1, ALOX5, AMDHD2, AMZ2, ANAPC2, ANKRD1, ANKRD11, ANKRD13A, ANKRD13D, ANKRD33B, ANKRD36, ANKRD36B, ANO9, ANXA5, AP2B1, AP3B1, AP5B1, AP5Z1, APBB3, APOBR, AQP6, ARAP1, ARF3, ARFGAP1, ARHGAP4, ARHGEF1, ARHGEF10L, ARL6IP1, ARMC5, ARRDC3, ARRDC4, ARSA, ARSB, ARVCF, ASB2, ASPHD1, ATAD3A, ATF6B, ATG16L2, ATG4B, ATG9B, ATN1, ATP5F1B, ATP5MG, ATP5MJ, ATP6V0E1, ATP6V1E1, ATRAID, ATXN2L, AXIN1, B3GAT3, B4GALT1, B4GALT5, BASP1, BBLN, BCL2A1, BCL2L14, BCL6, BIRC3, BRICD5, BTBD19, BTG1, C11orf24, C19orf25, C2orf68, C2orf92, CACFD1, CACTIN, CALCOCO1, CALM1, CAMKK1, CAPN15, CAPS, CARD19, CARD9, CARMIL3, CAT, CC2D1A, CC2D1B, CCDC14, CCDC142, CCDC200, CCDC57, CCDC61, CCDC71L, CCDC78, CCDC88B, CCDC9, CCDC9B, CCL13, CCL2, CCL20, CCL22, CCL4, CCL4L2, CCL7, CCL8, CCNL1, CCNL2, CCR7, CCT4, CD14, CD163, CD44, CD52, CD59, CD80, CD83, CD86, CD93, CDK10, CDK5RAP3, CEBPA, CELSR1, CENPT, CEP164, CERS2, CERS6, CES4A, CH25H, CHERP, CHIT1, CHTF18, CIC, CIROZ, CLASRP, CLCN7, CLDN15, CLEC10A, CLEC12B, CLIC2, CLIP2, CLUH, CMTM6, CNOT12, CNOT7, CNTROB, COL11A2, COL6A2, COL7A1, COPZ1, CORO1A, COX5A, COX6A1, COX6B1, COX6C, COX7A2, COX7B, COXFA4, COXFA4L3, CP, CPSF1, CPT1A, CRACR2B, CREBL2, CREG1, CRLF2, CSAD, CSF1, CSF2RA, CSF3R, CST7, CSTA, CSTB, CTIF, CTTN, CUL9, CXCL6, CXCR4, CXXC1, CYB5A, CYRIA, CYTIP, DAD1, DAGLA, DARS1, DAZAP1, DBN1, DDX11, DDX39B, DEGS1, DELE1, DENND3, DENND4B, DGCR2, DGKQ, DGKZ, DHX58, DIP2A, DLEC1, DMAP1, DMPK, DNAH1, DNAJA1, DNHD1, DNM1, DNMT3A, DOCK11, DOCK3, DOHH, DOK3, DOT1L, DPM3, DRC12, DSG2, DSTN, DUSP1, DVL2, DYNC1I2, E4F1, EDC4, EDEM1, EEF1A1, EEF1D, EHMT2, EIF1, EIF3F, EIF3I, EIF3L, ELOVL7, EMC9, EME2, EML3, ENDOD1, ENGASE, ERV3-1, ESRRA, ETFA, ETV3, EVL, EXOSC4, EXOSC5, F11R, F13A1, F2R, FAAP100, FABP3, FABP5, FAM107B, FAM110B, FAM131A, FAM174C, FAM193B, FAM3A, FAM76B, FARSA, FASN, FBRSL1, FCER1G, FCHO1, FCN1, FERMT3, FES, FGD2, FHIP1B, FHIP2B, FKBP1A, FLT1, FLYWCH2, FNDC10, FPR3, FRMD4A, FSTL1, FUCA1, FUT7, G0S2, GAA, GABARAPL2, GAK, GAL3ST4, GALK1, GDI2, GGA1, GGTA1, GIGYF1, GLI4, GMPPB, GNA13, GNG5, GNS, GOLGA3, GOLGA7B, GOLGA8A, GOT2, GPR137B, GPR183, GPX3, GRSF1, GSPT1, GTPBP6, HAAO, HACL2, HAGHL, HAMP, HAX1, HCFC1, HDAC11, HDAC5, HDAC7, HDGF, HDHD5, HELZ2, HERPUD1, HEXD, HGF, HGH1, HGS, HIP1, HK3, HLA-DQA1, HLA-DRA, HLA-F, HNRNPH1, HPCAL1, HPSE, HRAS, HS3ST3B1, HSPA1B, HSPB1, HSPG2, HYAL3, IDO1, IFI6, IFIT1, IFNAR1, IFNGR2, IFTAP, IGFBP2, IGFBP4, IL12B, IL13RA1, IL23A, IL2RA, IL2RG, IL6, IL7R, IMMT, INO80E, INPPL1, INTS1, IRF4, IRF7, ISG15, ISYNA1, ITFG1, ITGA3, ITGAX, JAK1, JDP2, JMJD7-PLA2G4B, JOSD1, JPT1, JUP, KANK3, KAT2A, KATNIP, KCP, KCTD13, KDM5D, KDM6B, KIAA1191, KIF18B, KIFC2, KIFC3, KLHL17, KRT79, L3MBTL4, LAMP3, LCNL1, LDHA, LENG8, LGALS2, LGALSL, LITAF, LLGL1, LOC122526780, LPAR2, LRP1, LRP3, LRRC75B, LTB4R, LTBP2, LTBP3, LUC7L, LY6G5B, LY75, LZTS3, MADD, MAFK, MAMDC4, MAN2A2, MAN2C1, MANBA, MAP1S, MAP2K7, MAPK8IP3, MARCKS, MATCAP1, MATN2, MBD3, MCF2L, MCM7, MCRIP1, MCRIP2, MED15, MEGF6, MEPCE, MET, MGMT, MIB2, MICAL1, MICALL2, MIIP, MIMS2, MLXIPL, MMP12, MPC2, MPG, MPO, MPZL1, MROH1, MRPL55, MST1, MT2A, MTG2, MTHFD2, MTPN, MVD, MXD4, MYADM, MYBBP1A, MYBL2, MYBPH, MYC, MYL5, MYL6, MYO15B, MYO7A, MYO9B, MZF1, N4BP2L1, NAA10, NAA38, NACC1, NACC2, NADSYN1, NAGPA, NAPRT, NBEAL2, NBN, NCKAP5L, NCLN, NCOA4, NCOR2, NDOR1, NDUFA1, NDUFAB1, NDUFB2, NDUFV1, NEDD8, NEIL1, NENF, NES, NEURL4, NFKB1, NLRC5, NOL3, NOP10, NR1H3, NR4A3, NRP2, NT5E, NUB1, NUBP2, NUDT1, NUMA1, NUMBL, NUP210, NUP98, NXF1, OBSL1, OGFRL1, OLFML2B, OLR1, OPLAH, OSBPL5, OSBPL7, OXER1, P2RY11, P4HA1, PABPC1, PACS2, PANK1, PAQR4, PARP10, PARVG, PAXX, PCBP4, PCED1A, PCNX3, PDE2A, PDE4B, PDK4, PDLIM7, PEA15, PECR, PEX16, PFKFB4, PFKL, PFN1, PGF, PHLDA3, PHPT1, PIDD1, PIEZO1, PITPNA, PKD1, PLA2G7, PLBD1, PLCB2, PLEC, PLEKHA5, PLEKHG4, PLIN2, PLXNA3, PLXNB2, PNKP, PNN, PNPLA7, PNRC1, POGLUT1, POLD1, POLD4, POLE, POLR2J, POLRMT, PPBP, PPP1R12C, PPP1R15B, PPP1R16A, PPP6R2, PPT1, PRAM1, PRKAR2B, PROC, PRR12, PRR5, PRSS36, PRX, PSMD1, PSME3, PSTPIP1, PSTPIP2, PTGDS, PTGS2, PTP4A2, PTPRJ, PUSL1, QDPR, QTRT1, RAB10, RAB30, RAB5B, RAB8B, RABGGTA, RABL6, RAC1, RALGDS, RAPGEF3, RAPGEFL1, RASL11B, RASSF7, RCAN1, REC8, RECQL4, RECQL5, RELT, RFNG, RFX1, RGL4, RGS1, RGS12, RGS3, RHPN1, RIPK2, RIPK3, RIPOR1, RNASE6, RNF145, RNF166, RNF207, RNF215, RNF31, RNH1, ROBO3, RPL11, RPL21, RPL23, RPL31, RPL32, RPL35A, RPL37A, RPL41, RPL7L1, RPS24, RPS25, RPS27, RPS27A, RPS28, RPS29, RPS4X, RPS6, RPUSD1, RRN3, RTN1, RXRA, S100A10, S100A8, S100B, SAMSN1, SBF1, SBNO2, SCAND1, SCRIB, SCRN2, SDHD, SEL1L3, SELENOH, SELENOO, SF3B3, SGSH, SGSM2, SGSM3, SH2B1, SH2B2, SH3BP2, SH3BP5, SH3GL1, SH3GLB2, SH3TC1, SHARPIN, SIGLEC1, SIRT7, SKP1, SLAMF7, SLC11A1, SLC12A9, SLC17A9, SLC25A20, SLC25A22, SLC25A29, SLC25A3, SLC25A39, SLC26A11, SLC2A3, SLC30A3, SLC39A13, SLC39A8, SLC44A1, SLC49A3, SLC66A2, SLC66A3, SLC67A1, SLC75A1, SLC9A9, SLCO2B1, SMAP2, SMARCA5, SMS, SMTN, SNAI3, SNRNP70, SOAT1, SORBS3, SPHK1, SPHK2, SPMIP1, SPOCD1, SPTBN2, SRCAP, SREBF1, SRRM2, SRRT, SRSF5, SSR2, ST6GALNAC4, ST6GALNAC6, STAB1, STAG3, STAT4, STK11IP, STOM, STX10, STXBP2, SUCLG1, SUGP2, SULF2, SYNGR1, SYTL1, SZT2, TAF1C, TAFA4, TBC1D10C, TBC1D2, TBC1D24, TBKBP1, TCF3, TCIRG1, TCTN1, TEAD3, TENT4B, TFPI2, TFRC, TGFA, TGFBR3, THBS1, THEM6, THOC7, THTPA, TIMM17B, TJAP1, TK1, TM4SF19, TMBIM6, TMC8, TMED10, TMEM129, TMEM134, TMEM150A, TMEM169, TMEM179B, TMEM216, TMEM230, TMEM258, TMEM259, TMEM37, TMEM50A, TMEM63A, TMPRSS5, TMUB1, TNF, TNFAIP2, TNFRSF14, TNFRSF9, TNFSF15, TNIP3, TNK2, TNRC18, TNS2, TOMM22, TONSL, TP53I13, TPM2, TPRN, TPT1, TREML1, TRIM54, TRMT1, TRMT2A, TRMU, TRPV1, TSNARE1, TSPAN3, TSPAN32, TSPAN4, TSPO, TSPOAP1, TTLL3, TTYH3, TUBA1C, TUBG2, TUBGCP6, TXN, TXNDC12, TXNIP, TYK2, UAP1L1, UBA7, UBE2Q1, UBTD1, UBXN11, ULK1, UNC13D, UNC5A, UNK, UQCRB, UVSSA, UXS1, UXT, VAMP1, VAMP8, VAPA, VASH1, VIM, VPS37B, VPS51, VPS9D1, VSIR, VWF, WDR13, WDR24, WDR62, WDR81, WDR90, XAF1, XRCC3, XRCC5, YIPF2, YPEL5, YWHAB, ZBTB10, ZC3H12A, ZDHHC8, ZFTRAF1, ZFYVE27, ZFYVE28, ZMYM3, ZNF316, ZNF341, ZNF512B, ZNF692, ZNF711, ZSWIM8, ZYX

Column: 12951_2018_439_MOESM11_ESM.xlsx-CS-NC-tri_vs_Untreated-Unnamed_7
Genes (862): AAAS, ABCA7, ABCB8, ABCB9, ABCC5, ABHD17A, ABHD8, ACAA2, ACAP3, ACOX1, ADA, ADAMTS14, ADAMTSL4, ADCK5, ADCY7, ADGRL1, ADIPOR1, ADRA2B, ADTRP, AFAP1L1, AGRN, AIMP1, AJM1, AK1, AK4, AKAP17A, ALDH6A1, ALOX5, AMDHD2, AMZ2, ANAPC2, ANKRD1, ANKRD11, ANKRD13A, ANKRD13D, ANKRD33B, ANKRD36, ANKRD36B, ANO9, ANXA5, AP2B1, AP3B1, AP5B1, AP5Z1, APBB3, APOBR, AQP6, ARAP1, ARF3, ARFGAP1, ARHGAP4, ARHGEF1, ARHGEF10L, ARL6IP1, ARMC5, ARRDC3, ARRDC4, ARSA, ARSB, ARVCF, ASB2, ASPHD1, ATAD3A, ATF6B, ATG16L2, ATG4B, ATG9B, ATN1, ATP5F1B, ATP5MG, ATP5MJ, ATP6V0E1, ATP6V1E1, ATRAID, ATXN2L, AXIN1, B3GAT3, B4GALT1, B4GALT5, BASP1, BBLN, BCL2A1, BCL2L14, BCL6, BIRC3, BRICD5, BTBD19, BTG1, C11orf24, C19orf25, C2orf68, C2orf92, CACFD1, CACTIN, CALCOCO1, CALM1, CAMKK1, CAPN15, CAPS, CARD19, CARD9, CARMIL3, CAT, CC2D1A, CC2D1B, CCDC14, CCDC142, CCDC200, CCDC57, CCDC61, CCDC71L, CCDC78, CCDC88B, CCDC9, CCDC9B, CCL13, CCL2, CCL20, CCL22, CCL4, CCL4L2, CCL7, CCL8, CCNL1, CCNL2, CCR7, CCT4, CD14, CD163, CD44, CD52, CD59, CD80, CD83, CD86, CD93, CDK10, CDK5RAP3, CEBPA, CELSR1, CENPT, CEP164, CERS2, CERS6, CES4A, CH25H, CHERP, CHIT1, CHTF18, CIC, CIROZ, CLASRP, CLCN7, CLDN15, CLEC10A, CLEC12B, CLIC2, CLIP2, CLUH, CMTM6, CNOT12, CNOT7, CNTROB, COL11A2, COL6A2, COL7A1, COPZ1, CORO1A, COX5A, COX6A1, COX6B1, COX6C, COX7A2, COX7B, COXFA4, COXFA4L3, CP, CPSF1, CPT1A, CRACR2B, CREBL2, CREG1, CRLF2, CSAD, CSF1, CSF2RA, CSF3R, CST7, CSTA, CSTB, CTIF, CTTN, CUL9, CXCL6, CXCR4, CXXC1, CYB5A, CYRIA, CYTIP, DAD1, DAGLA, DARS1, DAZAP1, DBN1, DDX11, DDX39B, DEGS1, DELE1, DENND3, DENND4B, DGCR2, DGKQ, DGKZ, DHX58, DIP2A, DLEC1, DMAP1, DMPK, DNAH1, DNAJA1, DNHD1, DNM1, DNMT3A, DOCK11, DOCK3, DOHH, DOK3, DOT1L, DPM3, DRC12, DSG2, DSTN, DUSP1, DVL2, DYNC1I2, E4F1, EDC4, EDEM1, EEF1A1, EEF1D, EHMT2, EIF1, EIF3F, EIF3I, EIF3L, ELOVL7, EMC9, EME2, EML3, ENDOD1, ENGASE, ERV3-1, ESRRA, ETFA, ETV3, EVL, EXOSC4, EXOSC5, F11R, F13A1, F2R, FAAP100, FABP3, FABP5, FAM107B, FAM110B, FAM131A, FAM174C, FAM193B, FAM3A, FAM76B, FARSA, FASN, FBRSL1, FCER1G, FCHO1, FCN1, FERMT3, FES, FGD2, FHIP1B, FHIP2B, FKBP1A, FLT1, FLYWCH2, FNDC10, FPR3, FRMD4A, FSTL1, FUCA1, FUT7, G0S2, GAA, GABARAPL2, GAK, GAL3ST4, GALK1, GDI2, GGA1, GGTA1, GIGYF1, GLI4, GMPPB, GNA13, GNG5, GNS, GOLGA3, GOLGA7B, GOLGA8A, GOT2, GPR137B, GPR183, GPX3, GRSF1, GSPT1, GTPBP6, HAAO, HACL2, HAGHL, HAMP, HAX1, HCFC1, HDAC11, HDAC5, HDAC7, HDGF, HDHD5, HELZ2, HERPUD1, HEXD, HFE, HGF, HGH1, HGS, HIP1, HK3, HLA-DQA1, HLA-DRA, HLA-F, HNRNPH1, HOMEZ, HPCAL1, HPSE, HRAS, HS3ST3B1, HSPA1B, HSPB1, HSPG2, HYAL3, IDO1, IFI6, IFIT1, IFNAR1, IFNGR2, IFTAP, IGFBP2, IGFBP4, IL12B, IL13RA1, IL23A, IL2RA, IL2RG, IL6, IL7R, IMMT, INO80E, INPPL1, INTS1, IRF4, IRF7, ISG15, ISYNA1, ITFG1, ITGA3, ITGAX, JAK1, JDP2, JMJD7-PLA2G4B, JOSD1, JPT1, JUP, KANK3, KAT2A, KATNIP, KCP, KCTD13, KDM5D, KDM6B, KIAA1191, KIF18B, KIFC2, KIFC3, KLHL17, KRT79, L3MBTL4, LAMP3, LCNL1, LDHA, LENG8, LGALS2, LGALSL, LITAF, LLGL1, LPAR2, LRP1, LRP3, LRRC75B, LTB4R, LTBP2, LTBP3, LUC7L, LY6G5B, LY75, LZTS3, MADD, MAFK, MAMDC4, MAN2A2, MAN2C1, MANBA, MAP1S, MAP2K7, MAPK8IP3, MARCKS, MATCAP1, MATN2, MBD3, MCF2L, MCM7, MCRIP1, MCRIP2, MED15, MEGF6, MEPCE, MET, MGMT, MIB2, MICAL1, MICALL2, MIIP, MIMS2, MLXIPL, MMP12, MPC2, MPG, MPO, MPZL1, MROH1, MRPL55, MST1, MT-ATP6, MT-CO1, MT-CO2, MT-CO3, MT-CYB, MT-ND1, MT-ND2, MT-ND3, MT-ND4, MT-ND4L, MT-ND5, MT-ND6, MT2A, MTG2, MTHFD2, MTPN, MVD, MXD4, MYADM, MYBBP1A, MYBL2, MYBPH, MYC, MYL5, MYL6, MYO15B, MYO7A, MYO9B, MZF1, N4BP2L1, NAA10, NAA38, NACC1, NACC2, NADSYN1, NAGPA, NAPRT, NBEAL2, NBN, NCKAP5L, NCLN, NCOA4, NCOR2, NDOR1, NDUFA1, NDUFAB1, NDUFB2, NDUFV1, NEDD8, NEIL1, NENF, NES, NEURL4, NFKB1, NLRC5, NOL3, NOP10, NPEPL1, NR1H3, NR4A3, NRP2, NT5E, NUB1, NUBP2, NUDT1, NUMA1, NUMBL, NUP210, NUP98, NXF1, OBSL1, OGFRL1, OLFML2B, OLR1, OPLAH, OSBPL5, OSBPL7, OXER1, P2RY11, P4HA1, PABPC1, PACS2, PANK1, PAQR4, PARP10, PARVG, PAXX, PCBP4, PCED1A, PCNX3, PDE2A, PDE4B, PDK4, PDLIM7, PEA15, PECR, PEX16, PFKFB4, PFKL, PFN1, PGF, PHLDA3, PHPT1, PIDD1, PIEZO1, PITPNA, PKD1, PLA2G7, PLBD1, PLCB2, PLEC, PLEKHA5, PLEKHG4, PLIN2, PLXNA3, PLXNB2, PNKP, PNN, PNPLA7, PNRC1, POGLUT1, POLD1, POLD4, POLE, POLR2J, POLRMT, PPBP, PPP1R12C, PPP1R15B, PPP1R16A, PPP6R2, PPT1, PRAM1, PRKAR2B, PROC, PRR12, PRR5, PRSS36, PRX, PSMD1, PSME3, PSTPIP1, PSTPIP2, PTGDS, PTGS2, PTP4A2, PTPRJ, PUSL1, QDPR, QTRT1, RAB10, RAB30, RAB5B, RAB8B, RABGGTA, RABL6, RAC1, RALGDS, RAPGEF3, RAPGEFL1, RASL11B, RASSF7, RCAN1, REC8, RECQL4, RECQL5, RELT, RFNG, RFX1, RGL4, RGS1, RGS12, RGS3, RHPN1, RIPK2, RIPK3, RIPOR1, RNASE6, RNF145, RNF166, RNF207, RNF215, RNF31, RNH1, ROBO3, RPL11, RPL21, RPL23, RPL31, RPL32, RPL35A, RPL37A, RPL41, RPL7L1, RPS24, RPS25, RPS27, RPS27A, RPS28, RPS29, RPS4X, RPS6, RPUSD1, RRN3, RTN1, RXRA, S100A10, S100A8, S100B, SAMSN1, SBF1, SBNO2, SCAND1, SCRIB, SCRN2, SDHD, SEL1L3, SELENOH, SF3B3, SGSH, SGSM2, SGSM3, SH2B1, SH2B2, SH3BP2, SH3BP5, SH3GL1, SH3GLB2, SH3TC1, SHARPIN, SIGLEC1, SIRT7, SKP1, SLAMF7, SLC11A1, SLC12A9, SLC17A9, SLC25A20, SLC25A22, SLC25A29, SLC25A3, SLC25A39, SLC26A11, SLC2A3, SLC30A3, SLC39A13, SLC39A8, SLC44A1, SLC49A3, SLC66A2, SLC66A3, SLC67A1, SLC75A1, SLC9A9, SLCO2B1, SMAP2, SMARCA5, SMS, SMTN, SNAI3, SNRNP70, SOAT1, SORBS3, SPHK1, SPHK2, SPOCD1, SPTBN2, SRCAP, SREBF1, SRRM2, SRRT, SRSF5, SSR2, ST6GALNAC4, ST6GALNAC6, STAB1, STAG3, STAT4, STK11IP, STOM, STX10, STXBP2, SUCLG1, SUGP2, SULF2, SYNGR1, SYTL1, SZT2, TAF1C, TAFA4, TBC1D10C, TBC1D2, TBC1D24, TBKBP1, TCF3, TCIRG1, TCTN1, TEAD3, TENT4B, TFPI2, TFRC, TGFA, TGFBR3, THBS1, THEM6, THOC7, THTPA, TIMM17B, TJAP1, TK1, TM4SF19, TMBIM6, TMC8, TMED10, TMEM129, TMEM134, TMEM150A, TMEM169, TMEM179B, TMEM216, TMEM230, TMEM258, TMEM259, TMEM37, TMEM50A, TMEM63A, TMPRSS5, TMUB1, TNF, TNFAIP2, TNFRSF14, TNFRSF9, TNFSF15, TNIP3, TNK2, TNRC18, TNS2, TOMM22, TONSL, TP53I13, TPM2, TPRN, TPT1, TREML1, TRIM54, TRMT1, TRMT2A, TRMU, TRPV1, TSNARE1, TSPAN3, TSPAN32, TSPAN4, TSPO, TSPOAP1, TTLL3, TTYH3, TUBA1C, TUBG2, TUBGCP6, TXN, TXNDC12, TXNIP, TYK2, UAP1L1, UBA7, UBE2Q1, UBTD1, UBXN11, ULK1, UNC13D, UNC5A, UNK, UQCRB, UVSSA, UXS1, UXT, VAMP1, VAMP8, VAPA, VASH1, VIM, VPS37B, VPS51, VPS9D1, VSIR, VWF, WDR13, WDR24, WDR62, WDR81, WDR90, XAF1, XRCC3, XRCC5, YIPF2, YPEL5, YWHAB, ZBTB10, ZC3H12A, ZDHHC8, ZFTRAF1, ZFYVE27, ZFYVE28, ZMYM3, ZNF316, ZNF341, ZNF512B, ZNF692, ZNF711, ZSWIM8, ZYX

Column: 12951_2018_439_MOESM8_ESM.xlsx-All_Genes_CS-NC-tri-All_Genes_CS-NC-tri
Caption: CS-NCs and CS-NCs-tri, of which 105 were in common (Fig. 5b and Additional file **8**)  Additional file 8: Table S4. Differentially expressed genes by M\documentclass[12pt]{minimal} \usepackage{amsmath} \usepackage{wasysym} \usepackage{amsfonts} \usepackage{amssymb} \usepackage{amsbsy} \usepackage{mathrsfs} \usepackage{upgreek} \setlength{\oddsidemargin}{-69pt} \begin{document}$$\upphi$$\end{document}ϕs upon tri-mannose-grafted chitosan NC treatment. First table: all genes differentially expressed. Second table: genes modulated by both NCs. Third table: genes modulated only by CS-NCs-tri. FDR < 0.05
Genes (126): ADAMTS14, ADAT2, ADGRG2, ALAS1, ATG16L2, B4GALT1, BIRC3, C1orf122, C2orf92, CCDC14, CCL2, CCL20, CCL23, CCL4, CCL4L2, CCL5, CCL7, CCNL1, CCNL2, CCR7, CD163, CD40, CD74, CD80, CD93, CLEC4E, CLEC6A, CLEC9A, CMKLR1, COL11A2, COXFA4L3, CPT1A, CSF2RA, CXCL3, CXCL8, CYP27B1, DDX39B, DNHD1, DOCK3, EPOP, ETV3, F13A1, FAM76B, FCN1, FKBP5, FPR3, FSTL1, G0S2, GAL3ST4, GBP4, GOLGA8A, GOLGA8B, HIP1, HNRNPDL, HNRNPH1, HPSE, HS3ST3B1, IDO1, IL12B, IL6, IL7R, IRF4, ITGB8, KCP, KDM5D, KIFC2, LAMP3, LCNL1, LENG8, LITAF, LTBP2, LUC7L, LY75, MAPK8IP3, MARCKS, MERTK, MMP12, MS4A6A, MYO15B, MYO1G, MYO7A, MZF1, NABP1, NEIL1, NFKB1, NR4A3, NRBP2, NXF1, OGT, OLFML2B, PDE4B, PDLIM5, PFN1, PIGG, PNN, PRKAR2B, PTAFR, REC8, RGL3, RNF144B, RNF215, ROBO3, SCIMP, SLC26A11, SLC2A6, SLC7A11, SLC9A9, SLCO3A1, SPMIP1, SPNS1, SRSF5, STAB1, SUGP2, TAFA4, TIFAB, TNF, TNFRSF9, TNIP3, TPM2, TSPOAP1, TTLL3, TUBG2, TXN, TXNIP, UBQLN2, ZNF711

Column: 12951_2018_439_MOESM8_ESM.xlsx-All_Genes_CS-NC-tri-Unnamed_7
Genes (126): ADAMTS14, ADAT2, ADGRG2, ALAS1, ATG16L2, B4GALT1, BIRC3, C1orf122, C2orf92, CCDC14, CCL2, CCL20, CCL23, CCL4, CCL4L2, CCL5, CCL7, CCNL1, CCNL2, CCR7, CD163, CD40, CD74, CD80, CD93, CLEC4E, CLEC6A, CLEC9A, CMKLR1, COL11A2, COXFA4L3, CPT1A, CSF2RA, CXCL3, CXCL8, CYP27B1, DDX39B, DNHD1, DOCK3, EPOP, ETV3, F13A1, FAM76B, FCN1, FKBP5, FPR3, FSTL1, G0S2, GAL3ST4, GBP4, GOLGA8A, GOLGA8B, HIP1, HNRNPDL, HNRNPH1, HPSE, HS3ST3B1, IDO1, IL12B, IL6, IL7R, IRF4, ITGB8, KCP, KDM5D, KIFC2, LAMP3, LCNL1, LENG8, LITAF, LTBP2, LUC7L, LY75, MAPK8IP3, MARCKS, MERTK, MMP12, MS4A6A, MYO15B, MYO1G, MYO7A, MZF1, NABP1, NEIL1, NFKB1, NR4A3, NRBP2, NXF1, OGT, OLFML2B, PDE4B, PDLIM5, PFN1, PIGG, PNN, PRKAR2B, PTAFR, REC8, RGL3, RNF144B, RNF215, ROBO3, SCIMP, SLC26A11, SLC2A6, SLC7A11, SLC9A9, SLCO3A1, SOD2, SPNS1, SRSF5, STAB1, SUGP2, TAFA4, TIFAB, TNF, TNFRSF9, TNIP3, TPM2, TSPOAP1, TTLL3, TUBG2, TXN, TXNIP, UBQLN2, ZNF711

Column: 12951_2018_439_MOESM8_ESM.xlsx-Genes_common_with_CS-NC-Genes_common_with_CS-NC
Genes (88): ADGRG2, ALAS1, ATG16L2, B4GALT1, BIRC3, CCDC14, CCL2, CCL20, CCL23, CCL4, CCL4L2, CCL5, CCL7, CCNL2, CCR7, CD163, CD40, CD80, CD93, CLEC4E, COL11A2, COXFA4L3, CPT1A, CSF2RA, CXCL3, CXCL8, CYP27B1, DDX39B, DNHD1, DOCK3, EPOP, ETV3, F13A1, FCN1, FPR3, FSTL1, G0S2, GAL3ST4, GBP4, HIP1, HNRNPH1, HPSE, HS3ST3B1, IDO1, IL12B, IL6, IL7R, IRF4, ITGB8, KCP, KDM5D, LAMP3, LCNL1, LENG8, LITAF, LTBP2, LY75, MARCKS, MERTK, MMP12, MS4A6A, MYO1G, MYO7A, MZF1, NABP1, NFKB1, NR4A3, NRBP2, NXF1, OLFML2B, PDE4B, PRKAR2B, RNF144B, SCIMP, SLC2A6, SLC7A11, SLC9A9, SLCO3A1, SPMIP1, SRSF5, STAB1, SUGP2, TIFAB, TNF, TNFRSF9, TNIP3, TTLL3, TXN

Column: 12951_2018_439_MOESM8_ESM.xlsx-Genes_common_with_CS-NC-Unnamed_7
Genes (88): ADGRG2, ALAS1, ATG16L2, B4GALT1, BIRC3, CCDC14, CCL2, CCL20, CCL23, CCL4, CCL4L2, CCL5, CCL7, CCNL2, CCR7, CD163, CD40, CD80, CD93, CLEC4E, COL11A2, COXFA4L3, CPT1A, CSF2RA, CXCL3, CXCL8, CYP27B1, DDX39B, DNHD1, DOCK3, EPOP, ETV3, F13A1, FCN1, FPR3, FSTL1, G0S2, GAL3ST4, GBP4, HIP1, HNRNPH1, HPSE, HS3ST3B1, IDO1, IL12B, IL6, IL7R, IRF4, ITGB8, KCP, KDM5D, LAMP3, LCNL1, LENG8, LITAF, LTBP2, LY75, MARCKS, MERTK, MMP12, MS4A6A, MYO1G, MYO7A, MZF1, NABP1, NFKB1, NR4A3, NRBP2, NXF1, OLFML2B, PDE4B, PRKAR2B, RNF144B, SCIMP, SLC2A6, SLC7A11, SLC9A9, SLCO3A1, SOD2, SRSF5, STAB1, SUGP2, TIFAB, TNF, TNFRSF9, TNIP3, TTLL3, TXN

Column: 12951_2018_439_MOESM8_ESM.xlsx-Specific_genes_CS-NC-tri-Specific_genes_CS-NC-tri; 12951_2018_439_MOESM8_ESM.xlsx-Specific_genes_CS-NC-tri-Unnamed_7
Genes (38): ADAMTS14, ADAT2, C1orf122, C2orf92, CCNL1, CD74, CLEC6A, CLEC9A, CMKLR1, FAM76B, FKBP5, GOLGA8A, GOLGA8B, HNRNPDL, KIFC2, LUC7L, MAPK8IP3, MYO15B, NEIL1, OGT, PDLIM5, PFN1, PIGG, PNN, PTAFR, REC8, RGL3, RNF215, ROBO3, SLC26A11, SPNS1, TAFA4, TPM2, TSPOAP1, TUBG2, TXNIP, UBQLN2, ZNF711
